Paper: PMC5819591
Gene lists read by software from the paper's tables and supplementary files (Rummagene). Names were converted to human gene symbols, whatever the organism studied; row order is not kept.

Column: v1.xml--Target_protein
Genes (7): BAX, LAGE3, OSGEP, PARP1, TP53RK, TPRKB, WT1
